Paper: PMC11919593
Source: Rummagene, which extracts columns of genes from supplementary tables. Genes are given as human symbols even where the study used another organism, and not in the table's order.

Column: mmc2.xlsx-sf_covid19_csv-GeneName1
Genes (250): ABHD16A ABHD2 ACRBP ADAMTS4 AGAP4 AGAP5 ANK1 ANXA6 ARHGDIB ARHGEF5 ARID4B ARRDC2 ASNSD1 ATP9A ATP9B B2M BANP BET1 BLOC1S2 BLOC1S6 BNIP3L BOLA2 BOLA2B BSG C5AR2 CAMK2G CCDC117 CD74 CDC25B CDC34 CENPS CEP63 CEP85 CFAP161 CHD2 CHKB CHMP3 CIMAP1B CMPK2 CNPY3 COQ8B CPEB1 CPNE5 CPOX CTSD CTSS CYTH1 DCAF11 DCTN1 DHFR DHX9 DNAJB6 DOCK8 DTX2 DUS2 EED EEF1AKMT2 EIF6 EMC3 EPB41 ERGIC1 ERGIC2 FAM53C FARS2 FBXL13 FBXL5 FBXO25 FBXO28 FBXO30 FIG4 FLACC1 FUT7 GANC GMFG GOLPH3 GPBP1L1 GRAMD1A GRK6 GUK1 GYS1 H2AC7 H2BC17 H2BC4 HECTD4 HILPDA HPCAL4 HPS1 IFRD1 IL1R2 IL40 INPP5D IRF1 IRF2 ISCA1 JAZF1 KAT2B KDM7A KIAA0232 KLF1 KLF16 LITAF LRG1 LSS LY96 LYPLAL1 MAP4K5 MAPKAPK3 MARCHF8 MCL1 MCM10 MDFIC MED12 MED26 MFSD2B MITF MKRN1 MNT MON1B MTA3 MTMR3 MUSTN1 MYRFL NAMPT NATD1 NBR1 NCKAP1L NCOR2 NDE1 NMUR1 NOP9 NPIPB3 NPIPB4 NPL NUMB NUP35 OAZ1 ODR4 OGT PARPBP PCMTD1 PDCD7 PDLIM7 PDXDC1 PFKFB3 PGBD2 PGLS PIM2 PIM3 PLA2G12A PLAUR PLEKHO1 PLXNB2 PMM2 POLA2 POLR2J2 POLR2J3 PORCN PPP6R2 PPT2 PREX1 PRKCH PROK2 PSME3 PSME4 PSTPIP2 PTBP3 PTCRA RAB31 RAB3IP RAB4A RAP1A RASA4 RHD RNF121 RNF168 RPE RRN3 RSRP1 RUNDC3A S1PR4 SELENOH SERINC5 SF1 SHISA5 SIN3A SLC10A3 SLC25A37 SLC2A1 SLC2A9 SLC30A7 SLC35E2B SLC36A1 SLC43A2 SMDT1 SOD2 SOS2 SRSF1 SSR2 ST6GALNAC6 ST7 STX16 STX6 SVIL SYS1 TAGLN2 TAL1 TANGO2 TARDBP TATDN2 TBC1D14 TBC1D15 TBC1D22B TBC1D23 TENT5C THOC7 TIMM10B TLCD4 TMEM140 TMEM272 TMEM43 TMEM50A TMEM63A TMEM71 TNFRSF14 TNFSF4 TREM1 TRIM58 TRIM8 TRPM7 TSPAN5 TSPO2 TVP23C TYMP UBAP1 UPK3BL1 USP12 VN1R1 WASF2 WDR1 WDR45 XK YIPF4 YOD1 YWHAB ZBTB35 ZFYVE16 ZNF292 ZNF316 ZNF451 ZNF587

Column: mmc2.xlsx-sf_covid19_csv-GeneName2
Genes (217): ABCA2 ABHD4 AGAP4 AGAP5 AGAP9 AK1 AKNA AMZ2 ANAPC1 ANKAR AOC2 APOBEC2 ARHGEF18 ARHGEF2 ASB3 ATG16L1 B3GALNT2 B4GALT3 BAG2 BANP BIRC6 BPGM BRD1 C1orf116 C9orf153 CADM4 CAMK2A CAPN2 CAPN3 CAPZA2 CASP6 CATSPER4 CCDC17 CCDC180 CDC42EP2 CDK11A CDK11B CDKL1 CDRT4 CFAP45 CGB3 CHD2 CLEC2D CLEC4E CNPY3 COL6A3 CORT CPT1B CTNND1 CWF19L1 CYBB DBNDD2 DCAF12 DGCR8 DHRS12 DHX34 DHX9 DNAAF11 DNASE2 DNHD1 DOCK6 EBP EGFL8 EIF4E3 EML4 EPB41 EPG5 EPHB1 ERP27 FAM151B FAM228B FAM53B FANCI FDFT1 FITM1 FKBP8 GCNA GOLGA6L10 GOLGA8N GOLGA8Q GOLGA8R GOLPH3 GZMA GZMM H1-6 H3C4 HAPSTR1 HBE1 HMGB2 HNRNPA1L2 HOOK2 HORMAD1 IBA57 IDS IFITM10 IL16 IL18BP IL1R1 IL1R2 KDM3B KRABD5 KRT73 LDLRAD3 LPAR5 LRRC37A3 LSMEM1 LTB4R LY6G5C MARCHF8 MKRN1 MMP24OS MYRFL NBPF1 NCLN NCOA4 NDST2 NFATC2 NFATC3 NIBAN3 NIT2 NLGN3 NPEPL1 NPIPB5 NPL NT5C1A NUMB NUMBL OPTN OR2A7 OR2B6 OR2T33 OR2W3 PABPC1L PARPBP PCP2 PDE1B PDZK1IP1 PHETA2 PILRB PLIN5 PNRC1 POLR2J3 PPP2R2A PRAF2 PRMT2IP PRPF8 PRR7 PRRT3 PTER PXK PYGM R3HDM4 RAB21 RAB3IP RABEP1 RAP1B RASA4 RBL2 RBM15 REXO1 RHD RNF123 RNF149 RNF8 RPL21 RPL26L1 RPS17 RWDD3 SAXO4 SCN1B SCO2 SEPTIN14 SF1 SFXN2 SH3BGRL2 SLC25A37 SLC35A2 SLC35E1 SLC4A5 SLC6A16 SMCO1 SMG1 SNCA SPATC1L SPPL2B SQOR SYCE1L SYNGR2 TADA2B TAOK1 TAX1BP1 TBC1D14 TENT5C TMEM106A TMEM11 TMEM252 TMEM50A TNIP1 TOB1 TRAK2 TSR1 TXNDC2 UBAP1L UBB UBC UBL4A UPK3BL1 UPK3BL2 USP50 VAPA VCPKMT VRK1 ZBTB35 ZNF236 ZNF493 ZNF587 ZNF772

Column: mmc2.xlsx-sf_covid19_csv-EnsemblGene1
Genes (247): ABHD16A ABHD2 ACRBP ADAMTS4 AGAP4 AGAP5 ANK1 ANXA6 ARHGDIB ARHGEF5 ARID4B ARRDC2 ASNSD1 ATP9A ATP9B B2M BANP BET1 BLOC1S2 BLOC1S6 BNIP3L BOLA2 BOLA2B BSG C5AR2 CAMK2G CCDC117 CD74 CDC25B CDC34 CENPS CEP63 CEP85 CFAP161 CHD2 CHKB CHMP3 CIMAP1B CMPK2 CNPY3 COQ8B CPEB1 CPNE5 CPOX CTSD CTSS CYTH1 DCAF11 DCTN1 DHFR DHX9 DNAJB6 DOCK8 DTX2 DUS2 EED EEF1AKMT2 EIF6 EMC3 EPB41 ERGIC1 ERGIC2 FAM53C FARS2 FBXL13 FBXL5 FBXO25 FBXO28 FBXO30 FIG4 FLACC1 FUT7 GANC GMFG GOLPH3 GPBP1L1 GRAMD1A GRK6 GUK1 GYS1 H2AC7 H2BC17 H2BC4 HECTD4 HILPDA HPCAL4 HPS1 IFRD1 IL1R2 IL40 INPP5D IRF1 IRF2 ISCA1 JAZF1 KAT2B KDM7A KIAA0232 KLF1 KLF16 LITAF LRG1 LSS LY96 LYPLAL1 MAP4K5 MAPKAPK3 MARCHF8 MCL1 MCM10 MDFIC MED12 MED26 MFSD2B MITF MKRN1 MNT MON1B MTA3 MTMR3 MUSTN1 MYRFL NAMPT NATD1 NBR1 NCKAP1L NDE1 NMUR1 NOP9 NPIPB4 NPL NUMB NUP35 OAZ1 ODR4 OGT PARPBP PCMTD1 PDCD7 PDLIM7 PDXDC1 PFKFB3 PGBD2 PGLS PIM2 PIM3 PLA2G12A PLAUR PLEKHO1 PLXNB2 PMM2 POLA2 POLR2J2 POLR2J3 PORCN PPP6R2 PPT2 PREX1 PRKCH PROK2 PSME3 PSME4 PSTPIP2 PTBP3 PTCRA RAB31 RAB3IP RAB4A RAP1A RASA4 RHD RNF121 RNF168 RPE RRN3 RSRP1 RUNDC3A S1PR4 SELENOH SERINC5 SF1 SHISA5 SIN3A SLC10A3 SLC25A37 SLC2A1 SLC2A9 SLC30A7 SLC35E2B SLC36A1 SLC43A2 SMDT1 SOS2 SRSF1 SSR2 ST6GALNAC6 ST7 STX16 STX6 SVIL SYS1 TAGLN2 TAL1 TANGO2 TARDBP TATDN2 TBC1D14 TBC1D15 TBC1D22B TBC1D23 TENT5C THOC7 TIMM10B TLCD4 TMEM140 TMEM272 TMEM43 TMEM50A TMEM63A TMEM71 TNFRSF14 TNFSF4 TREM1 TRIM58 TRIM8 TRPM7 TSPAN5 TSPO2 TVP23C TYMP UBAP1 UPK3BL1 USP12 VN1R1 WASF2 WDR1 WDR45 XK YIPF4 YOD1 YWHAB ZBTB35 ZFYVE16 ZNF292 ZNF316 ZNF451 ZNF587

Column: mmc2.xlsx-sf_covid19_csv-EnsemblGene2
Genes (217): ABCA2 ABHD4 AGAP4 AGAP5 AGAP9 AK1 AKNA AMZ2 ANAPC1 ANKAR AOC2 APOBEC2 ARHGEF18 ARHGEF2 ATG16L1 B3GALNT2 B4GALT3 BAG2 BANP BIRC6 BPGM BRD1 C1orf116 C9orf153 CADM4 CAMK2A CAPN2 CAPN3 CAPZA2 CASP6 CATSPER4 CCDC17 CCDC180 CDC42EP2 CDK11A CDK11B CDKL1 CDRT4 CFAP45 CGB3 CHD2 CLEC2D CLEC4E CNPY3 COL6A3 CORT CPT1B CTNND1 CWF19L1 CYBB DBNDD2 DCAF12 DGCR8 DHRS12 DHX34 DHX9 DNAAF11 DNASE2 DNHD1 DOCK6 EBP EGFL8 EIF4E3 EML4 EPB41 EPG5 EPHB1 ERP27 FAM151B FAM228B FAM53B FANCI FDFT1 FITM1 FKBP8 GCNA GOLGA6L10 GOLGA8N GOLGA8Q GOLGA8R GOLPH3 GZMA GZMM H1-6 H3C4 HAPSTR1 HBE1 HMGB2 HNRNPA1L2 HOOK2 HORMAD1 IBA57 IDS IFITM10 IL16 IL18BP IL1R1 IL1R2 KDM3B KRABD5 KRT73 LDLRAD3 LOC400499 LPAR5 LRRC37A3 LSMEM1 LTB4R LY6G5C MARCHF8 MKRN1 MMP24OS MYRFL NBPF1 NCLN NCOA4 NDST2 NFATC2 NFATC3 NIBAN3 NIT2 NLGN3 NPIPB5 NPL NT5C1A NUMB NUMBL OPTN OR2A7 OR2B6 OR2T33 OR2W3 PABPC1L PARPBP PCP2 PDE1B PDZK1IP1 PHETA2 PILRB PLIN5 PNRC1 POLR2J3 PPP2R2A PRAF2 PRMT2IP PRPF8 PRR7 PRRT3 PTER PXK PYGM R3HDM4 RAB21 RAB3IP RABEP1 RAP1B RASA4 RBL2 RBM15 REXO1 RHD RNF123 RNF149 RNF8 RPL21 RPL26L1 RPS17 RWDD3 SAXO4 SCN1B SCO2 SEPTIN14 SF1 SFXN2 SH3BGRL2 SLC25A37 SLC35A2 SLC35E1 SLC4A5 SLC6A16 SMCO1 SMG1 SNCA SPATC1L SPPL2B SQOR SYCE1L SYNGR2 TADA2B TAOK1 TAX1BP1 TBC1D14 TENT5C TMEM106A TMEM11 TMEM252 TMEM50A TNIP1 TOB1 TRAK2 TSR1 TXNDC2 UBAP1L UBB UBC UBL4A UPK3BL1 UPK3BL2 USP36 USP50 VAPA VCPKMT VRK1 ZBTB35 ZNF236 ZNF493 ZNF587 ZNF772

Column: mmc3.xlsx-soapfuse_covid19_csv-GeneName1
Genes (872): ABCB7 ACCS ACOX3 ACSF3 ACSL1 ACSS1 ACTB ADCK1 ADD1 ADIPOR1 ADORA2A AFF1 AFMID AGAP4 AGAP5 AGK AGTPBP1 AGTRAP AK3 AKAP5 AKAP7 AKAP8L AKT3 ALAS2 ALOX12 ALPL AMD1 AMDHD2 ANK1 ANKUB1 ANTXR2 ANXA6 AP5S1 APOL6 ARHGAP19 ARHGAP25 ARHGAP26 ARHGAP45 ARHGEF12 ARL17B ARNT ARPC4-TTLL3 ARRDC2 ASNSD1 ATE1 ATM ATP6AP1 ATP7A ATP7B ATP9B ATRAID B2M BACH1 BACH2 BBIP1 BCL11A BCL2 BCL2L1 BLOC1S6 BLTP1 BMP2K BNIP3L BPTF BRAF BRCC3 BSG BZW1 BZW2 C16orf54 C19orf25 C1QTNF6 C1orf162 C1orf50 C3orf62 C6orf62 C8orf76 CABIN1 CALCOCO2 CAMKK2 CAND1 CAPN2 CAPRIN1 CARM1 CC2D2B CCDC126 CCDC32 CCDC69 CCDC7 CCDC91 CCNC CCNDBP1 CCNI CCPG1 CCSER2 CD34 CD47 CD55 CDC123 CDC14B CDC25B CDC42BPA CDKAL1 CDYL CEACAM19 CEP170 CEP63 CEP85 CEP85L CGN CHCHD2 CHD2 CHD7 CHPT1 CHRNA7 CHST6 CHURC1 CIMAP1B CIMAP2 CIRBP CLEC2D CLEC7A CLK3 CLN6 CLPB CNN2 CNOT8 CNPPD1 COPS7B COQ4 COQ8B CORO7 CORO7-PAM16 COXFA4 CPOX CPPED1 CR1 CR1L CREB1 CREBBP CRELD1 CRTC1 CSNK1A1 CSNK1G2 CSNK2A1 CSPP1 CTBS CTNNAL1 CTNNBIP1 CTSS CUL3 CUTC CXCR4 CYB5A CYB5R1 CYBA CYBC1 CYCS DBT DCAF10 DCAF11 DCAF12 DDO DDX17 DDX5 DENND4A DENND6A DERL2 DGKZ DHRSX DHTKD1 DHX9 DICER1 DLG1 DLST DMTN DNASE1L3 DPM2 DPYD DPYSL2 DTD2 DTWD1 DUS4L E2F2 EDRF1 EEF1A1 EEF1AKMT2 EEF2 EIF1 EIF1B EIF4A3 EIF4E3 EIF4EBP2 EIF5 EIF6 ELOF1 ELOVL5 EMC3 EMP3 ENTPD5 EPB41 EPB42 EPC1 EPHB1 ERAP1 ERBIN ERCC1 ERGIC1 ERGIC2 ERICH1 ERMAP ERO1A EVL EXOSC6 EZH1 FAAP20 FAF1 FAM111A FAM117A FAM228B FAM24B FAM53B FAM53C FARSA FBXL20 FBXL5 FBXO34 FBXO7 FCAR FCER1G FECH FGF13 FGFR1OP2 FGFR4 FKBP1B FLACC1 FLCN FNIP1 FOXO4 FRMPD3 FRS2 FTH1 FTL FYB1 FZD4 FZR1 G0S2 GAB3 GABARAPL1 GALNT7 GAPDH GARIN1A GCLC GDPD1 GDPD5 GFOD2 GHITM GKAP1 GLG1 GLUL GLYCTK GMPR GNA12 GOLPH3L GPBP1L1 GPCPD1 GPR155 GPSM2 GRK6 GSPT1 GUCD1 GUK1 GYPC H2BC26 H3-3A HACL1 HAGH HARS1 HAUS1 HCK HECA HECTD4 HELB HEMGN HERC3 HERC4 HERPUD2 HLA-A HLA-B HMBS HNRNPK HSF4 HSPA1A HSPA1B HYCC2 IER2 IFRD1 IGFBPL1 IGHMBP2 IKZF3 IL16 IL17RA IL40 INO80D INPP4A INPP5A IP6K1 IQCC IRF1 IRF2 ISCA1 ITGAX ITPK1 IVD JAZF1 JUND KANK2 KANSL3 KAT2B KATNAL1 KCTD10 KCTD20 KDM3B KDM4B KDM7A KIAA0232 KIAA0513 KIF3A KLF1 KLF10 KLF3 KLF4 KLLN KRI1 LANCL3 LARS1 LATS1 LCOR LEPROTL1 LIN7C LITAF LLPH LMAN2 LMBRD1 LMF1 LNPK LRCH4 LRG1 LRPAP1 LRRC10 LRRC23 LRRC25 LRRCC1 LRRFIP1 LRRK2 LSM10 LSP1 LSS LTA4H LUC7L2 LYN LYZ LZIC MACO1 MAEA MAGT1 MAN2A1 MAP1S MAP2K3 MAP7D2 MAPKAPK3 MARCHF2 MARCHF6 MARCHF8 MARK3 MBNL3 MBOAT2 MBP MCCC1 MCL1 MCUB MDFIC MDM4 MED13L MED22 MED31 MEGF9 METRNL MFSD2B MFSD6 MICAL2 MICU1 MIDN MIMS1 MIMS2 MINPP1 MKNK2 MKRN1 MLYCD MMP24OS MNDA MNT MOAP1 MOB3A MPP1 MRE11 MRPL45 MRPL49 MRRF MTDH MTG1 MTG2 MTHFD2 MTMR4 MTPN MTURN MUTYH MXRA7 MYG1 MYOF MYRFL MZT1 N4BP2L2 NAB1 NABP1 NADK NAMPT NAP1L4 NAPA NATD1 NBR1 NCF2 NCOA4 NCOR2 NDEL1 NDFIP1 NDUFA10 NEK11 NETO2 NFAT5 NFU1 NFYA NIBAN1 NIBAN3 NINJ1 NKG7 NOTCH2 NOX4 NPAP1 NPIPB13 NPIPB3 NPIPB4 NPIPB5 NPIPB8 NPIPB9 NPL NPRL3 NRAS NRIP1 OAS3 OAZ1 OGT OMA1 OPA3 OSBPL10 OSTC OTUD4 OXNAD1 P2RX1 PABPC1 PACSIN2 PAGR1 PAIP2 PARG PARPBP PATJ PATL2 PCDHB1 PCM1 PCMTD1 PDCD10 PDCD6IP PDCD7 PDZK1IP1 PEAK1 PECR PELI1 PELI3 PELP1 PEX3 PF4 PFAS PFKFB3 PGBD2 PGLS PGM2 PGS1 PHC3 PHLPP2 PIBF1 PICALM PIGC PIGF PIGX PIK3AP1 PILRB PIM2 PIP4K2A PLAA PLAAT1 PLCB2 PLEKHA7 PLEKHG2 PLGLB1 PLGLB2 PLK3 PLPBP PLVAP POC1B-GALNT4 POGZ POLR1G POU2AF1 POU5F1 PPBP PPCS PPFIA1 PPID PPIL2 PPP1R12C PPP1R13L PPP1R21 PPP3R1 PPP4R3A PPP6R1 PREX1 PRKAA1 PRKAG2 PROK2 PRR14L PRR5 PRR5-ARHGAP8 PRR5L PRRC2C PRXL2C PSEN1 PSME3 PSTPIP2 PTBP3 PTCH1 PTCRA PTGES3 PTGR3 PTPN22 PTPRC PTS PTTG1IP PURA PXYLP1 QTGAL QTMAN R3HDM4 RAB18 RAB33B RAB37 RAB3GAP1 RAB40B RAB6A RAB9A RABGAP1L RALGAPA1 RANBP10 RAP1B RAP2B RARA RASA3 RBM14-RBM4 RBM15 RBM23 RBM28 RBM34 RBM38 REPS2 RETREG1 RETSAT RFFL RFT1 RHBDD1 RHD RIC1 RIC8A RICTOR RILPL1 RIN3 RIOK3 RIPOR3 RLF RNASEH2B RNASEH2C RNASET2 RNF10 RNF11 RNF149 RNF168 RNF213 RNF24 RNF4 RORA RPIA RPL27A RPLP2 RPS14 RPS4X RPS6 RPS6KA5 RSL1D1 RSRP1 RXRA S1PR4 SACK1D SAMHD1 SAR1A SBF2 SCAI SCARB2 SCFD2 SCO2 SDE2 SDHC SEC14L1 SEC24C SECTM1 SELENON SELPLG SENP6 SERF2 SERINC1 SERPINA1 SERTAD2 SESN3 SFSWAP SFT2D2 SGCB SGMS1 SGTB SH3BGRL2 SH3BP2 SH3KBP1 SIAH2 SIN3A SINHCAF SKAP1 SLAIN1 SLAIN2 SLC11A1 SLC12A9 SLC22A16 SLC25A16 SLC25A37 SLC25A39 SLC25A46 SLC2A1 SLC33A1 SLC35F6 SLC38A1 SLC39A1 SLC4A1 SLC6A8 SLC9A7 SLC9A8 SLFN5 SMARCAD1 SMCO3 SMDT1 SMG1 SMG5 SMIM12 SMIM5 SNCA SNUPN SNX1 SNX27 SOAT1 SOHLH2 SORBS3 SOX6 SPARC SPCS2 SPECC1 SPOCK2 SPON2 SPPL2A SPTB SRGN SRRM2 SRSF5 SRSF7 SSBP2 SSH2 SSR2 ST7 STAG2 STAM STAU1 STEAP4 STK10 STK3 STK38 STK39 STK4 STMP1 STON2 STRADB STT3B STX6 SUCLG2 SUCO SULT1A4 SUMO3 SUSD6 SUZ12 SYNE3 TAB2 TAGLN2 TAL1 TAPBP TASOR TBC1D1 TBC1D14 TBC1D15 TBC1D20 TBC1D22A TBC1D22B TBC1D23 TBCEL TBCK TBPL1 TCEANC TCF25 TCP11L2 TENT2 TENT5C TERF1 TEX261 TFCP2 TFDP1 TFDP2 THAP5 THBS1 THEMIS THEMIS2 TLCD2 TLCD4 TLCD4-RWDD3 TMCC2 TMCC3 TMEM131L TMEM138 TMEM140 TMEM14B TMEM154 TMEM236 TMEM272 TMEM50A TMEM63B TMSB4X TNFAIP2 TNFSF12-TNFSF13 TNNI3K TNRC18 TOLLIP TOM1L2 TOR1AIP2 TOX TP53BP1 TPD52L2 TPGS2 TPH1 TPM3 TPM4 TPRG1 TPT1 TPTEP2-CSNK1E TRA2A TRADD TRAK2 TRANK1 TREM1 TRIM14 TRIM59 TRPM7 TSC1 TSC22D3 TSNARE1 TSPAN5 TSPO2 TTC3 TTC33 TTC7B TTLL1 TTPAL TUBGCP2 TVP23C TYMP TYSND1 UAP1 UBA52 UBB UBE2N UBE2O UBR2 UBXN6 UCP2 UGGT1 ULK2 UQCRB USP12 USP32 USP4 USP47 VAPA VCF1 VIPAS39 VIRMA VPS13B VPS13C VPS26C VPS37B VPS4B VPS53 VRK1 VSIR WAC WDR26 WDR7 WDR82 WNK1 XK XKR5 XRCC5 YOD1 YPEL5 YTHDF1 YWHAE YY1AP1 ZBED11 ZBTB20 ZBTB25 ZBTB7A ZC3HAV1 ZEB2 ZFAND5 ZFAND6 ZFP14 ZFYVE16 ZHX1-C8orf76 ZMYND11 ZNF121 ZNF141 ZNF207 ZNF26 ZNF292 ZNF410 ZNF451 ZNF483 ZNF518A ZNF562 ZNF585A ZNF665 ZNF70 ZNF701 ZNF850 ZNHIT1 ZPR1

Column: mmc3.xlsx-soapfuse_covid19_csv-GeneName2
Genes (711): AAGAB ABCB7 ABCC2 ACLY ACTB ADD1 ADD3 ADI1 ADIPOR1 ADK AFG3L2 AHNAK AIFM2 AIG1 AK7 AKAP8 AKAP8L ALAS2 ALMS1 ANKAR ANKLE2 ANKRD11 ANKRD17 ANTXR2 ANXA1 ANXA6 AOAH AOC2 APMAP APOBEC2 APPBP2 ARHGEF2 ARL6IP6 ARMC10 ART4 ASAP1 ASCC2 ATAD2 ATG13 ATOSA ATP11B ATP13A3 ATP6V0C ATRX ATXN3 AXDND1 AXIN2 B2M B3GNT9 BAG1 BAG6 BANP BCAP29 BCL2L1 BCLAF3 BICDL1 BIRC6 BLOC1S6 BLTP1 BLVRB BMP2K BMS1 BNC2 BNIP3L BOLA2 BOLA2-SMG1P6 BPGM BPTF BRD1 BRD10 BRWD3 BST1 BTBD19 BTG1 C10orf105 C12orf57 C13orf46 C16orf54 C1orf116 C21orf58 C2CD4D C3orf62 C5AR2 C6orf89 C9orf153 CA1 CAAP1 CAD CALCOCO2 CALML4 CAMK1D CAMKK1 CAP1 CAPRIN1 CAPZA2 CASP10 CATSPER4 CBFB CBX3 CCDC126 CCDC144A CCDC169 CCDC17 CCDC30 CCDC88C CCM2 CCNB1 CCNG2 CCNJ CD72 CDC42SE2 CDIPT CDK5RAP2 CDRT4 CEBPZOS CELF2 CENPC CEP135 CEP63 CEP72 CFAP45 CFL1 CGGBP1 CHD2 CLDND1 CLK1 CLSTN1 CLSTN3 CMPK2 CMTM3 CNDP1 CNIH4 CNN2 CNPY3 COLGALT1 COLQ COMMD3-BMI1 COP1 COPA COPS3 COTL1 CPEB3 CPSF6 CR1L CRELD1 CRTC1 CRTC2 CS CSDE1 CSF3R CSNK1D CSNK1G2 CSNK2A1 CTBP1 CTDSP1 CUZD1 CYBB CYP4F11 DAZAP1 DCAF12 DCDC2B DCUN1D1 DDHD1 DDIT4 DDO DDR2 DENND1B DGKH DHRS12 DHX9 DIS3L2 DMTN DNAH1 DNAJB6 DNAJC25 DNAJC5 DNAJC6 DNASE2 DOCK8 DOT1L DPP3 DTWD2 DUSP1 DYNC1LI2 DYRK1A DYRK2 ECPAS EDEM2 EDF1 EEF1A1 EFR3A EIF1 EIF3A EIF4E EIF4E3 EIF4EBP2 ENKD1 EPB41 EPB42 EPG5 EPHB1 ERICH1 ERLN ERMP1 ESRRA ETFB EXT2 FAABTP FAM114A2 FAM117A FAM120A FAM149A FAM151B FAM161B FAM174C FAM221A FAM222B FAM228A FAM228B FAM53B FAM53C FBXO7 FBXW4 FCHO1 FDFT1 FECH FGR FITM1 FKBP8 FLACC1 FLNA FMN1 FN3K FNBP4 FNDC3B FNTB FOXO3B FOXP1 FPGT FURIN FYB1 FZR1 GABARAPL2 GAPDH GATC GCNA GDE1 GDPGP1 GFPT1 GIN1 GLRX5 GLS GLUL GMPR GNAS GOLGA3 GPC2 GPHRA GPHRB GPR15LG GPX1 GSE1 GSPT1 GTF2A1 GUCD1 GUK1 GYPC HAL HAPSTR1 HDAC4 HDGF HEMGN HERC1 HERC3 HERPUD2 HIPK2 HMGCR HNRNPD HNRNPK HORMAD1 HP1BP3 HSF5 HSPA8 HYCC1 IBA57 ICE2 IDS IFI30 IFI44L IFI6 IFNAR1 IL1R2 IQCN IQGAP2 IRF1 IRF2BP2 ITGA4 ITGB1 ITGB2 JMJD1C JUND KATNAL1 KCNQ5 KDM3B KDM4B KDM4C KIAA0319L KIAA0753 KIAA1586 KIF27 KLF16 KLF2 KLF3 KLF5 KLF6 KNSTRN KRABD5 KRT73 LARP1 LBH LEF1 LIMD2 LITAF LPAR2 LPIN2 LRCH3 LRPAP1 LRRC26 LRRC37A2 LRRC37A3 LRRC39 LSMEM1 LYN MACO1 MAEA MAN1A2 MAN2A1 MAP3K21 MARCHF8 MARCKS MARK3 MAST4 MAT2B MAU2 MBNL3 MCCC2 MCTP2 MDK MED28 MEGF6 METRNL MIA2 MIDN MIMS2 MINPP1 MKRN1 MLLT1 MMP24OS MOB1A MOB3A MORC2 MPEG1 MPP1 MREG MVP MXD1 MXD3 NAB1 NADK NAP1L1 NAPA NARF NAXD NBPF1 NCLN NCOA4 NDUFV2 NEK7 NEU3 NFKBIA NHSL2 NIBAN1 NIBAN3 NINJ1 NIT2 NKAPD1 NMT2 NOL4L NOXRED1 NPIPB11 NPIPB12 NPIPB13 NPIPB3 NPIPB4 NPIPB5 NPIPB8 NPL NPLOC4 NR3C1 NRGN NSD3 NUMBL NUP153 NUP160 NUP210 OAS1 OAS2 OAZ1 OFD1 OLA1 OLFM1 OPTN OSGIN1 OST4 OXR1 OXSR1 PAG1 PAIP2 PAK2 PAPOLA PAQR6 PARG PARPBP PAXIP1 PCCB PCM1 PCMTD2 PCNX1 PCNX4 PCSK7 PDAP1 PDCD10 PDE12 PDE6B PDLIM2 PDPK1 PDZK1IP1 PF4 PGPEP1 PGS1 PHETA2 PHF11 PHKG1 PI4KB PICALM PIGBOS1 PIK3R4 PIP4K2A PIP5KL1 PISD PITHD1 PKD1L3 PLAC8L1 PLEC PLEKHO1 PLIN5 PLXND1 PNRC1 PNRC2 POLE4 POLR1H PPM1G PPP2R2D PPP3CA PPP3R1 PRKAA1 PRMT2IP PROM2 PRPS1 PRR7 PRRT3 PSMD14 PSME3IP1 PSMF1 PSPH PTEN PTGDR PTGR3 PTP4A1 PXT1 QRICH1 QSOX1 R3HDM1 R3HDM4 RAB21 RAB31 RAB3IP RAB9A RABGAP1L RABGEF1 RAC2 RALGAPA1 RALGDS RALGPS2 RANBP10 RAPGEF2 RBL2 RBM15 RBM33 RBM4 RBM44 RETREG2 REXO1 RFLNA RFLNB RHBDD1 RHCE RHD RIOK3 RMND5A RNASEK RNASET2 RNF10 RNF11 RNF149 RNF166 RNF182 RNF4 RNF8 RPIA RPL10 RPL26L1 RPS4X RPS6KA2 RSBN1 RTCA RTN4 RWDD3 RXRA RYR3 SAXO6 SBDS SBNO2 SCAP SCART1 SCO2 SEC16A SEC24B SEC61A2 SEC62 SELENBP1 SEMA4D SENP3 SEPTIN7 SERF2 SERINC1 SERINC5 SESN3 SET SF1 SFSWAP SGK1 SH2D3C SLC14A1 SLC20A2 SLC22A16 SLC23A3 SLC24A4 SLC25A37 SLC25A39 SLC35A2 SLC35B1 SLC4A1 SLC60A2 SLC71A1 SLFN11 SLX1A SMAD4 SMCHD1 SMCO1 SMG1 SMOX SNCA SNN SNRK SNRPN SORL1 SOX6 SP100 SP3 SPATC1L SPECC1 SPG11 SPHK1 SPIDR SPRYD7 SPTA1 SPTSSA SQOR SSBP3 SSU72 STK33 STK39 STK4 STK40 STON1 STRADB STRBP STRN SUCO SUGT1 SURF6 SYCE2 SYNCRIP SYNE2 SYNGR2 SYNM TADA2B TAF10 TANK TASOR TAX1BP1 TBC1D1 TBC1D14 TBC1D5 TBCEL TBL1XR1 TBX19 TCP11L2 TECTA TEKTIP1 TENT5C TET2 TGOLN2 TLCD4-RWDD3 TLK1 TMBIM4 TMEM106A TMEM11 TMEM119 TMEM165 TMEM184B TMEM252 TMEM269 TMEM50A TMEM50B TMEM63B TMEM71 TMEM86B TMLHE TMSB10 TMSB4X TNFAIP8 TNIP1 TNS1 TOB1 TOM1L2 TOMM40L TP53I13 TPT1 TRAF1 TRAF2 TRAK2 TRDMT1 TRIM58 TSC22D1 TSC22D3 TTC33 TUFM TYSND1 UBA52 UBAP1L UBB UBC UBE2G2 UBE2H UBE2J1 UBP1 UBQLN1 UBXN6 UGP2 UHMK1 UHRF2 UIMC1 UPB1 USP12 USP14 USP36 USP4 USP6NL UTY VAPA VCF1 VMP1 VPS13B VPS33B VRK1 VRK2 VWA8 WAC WAPL WASHC4 WNK1 XK XRCC5 XRN1 YOD1 ZBTB18 ZBTB37 ZHX1-C8orf76 ZNF296 ZNF382 ZNF493 ZNF580 ZNF652 ZNF701 ZNF706 ZNF777 ZNF782 ZNRF2 ZSCAN22
